Paper: PMC5565744
Gene lists read by software from the paper's tables and supplementary files (Rummagene). Names were converted to human gene symbols, whatever the organism studied; row order is not kept.

Column: main.nxml--Genes
Caption: significance set as FDR < 0.001 and |log FC| > 2 (as shown in **Table 1**)  List of differentially expressed genes (DEGs)LMO2CD24MRC1CRISP3MS4A3ZNF358MS4A6AIL4RPXDC1CD320CD163LUMCXCL8NOD2S100A8CXCL2IGHDHMOX1MS4A4AHIF1AVNN2MAFBALDH1A3LHFPS100A9MNDAHLA-DPA1TGFBIMAGEA4MROH7
Genes (27): CLPP, FABP4, DEFA4, IGK, RNASE2, KCTD12, DTX2, CTSH, NRP1, RNASE3, LST1, PRG2, ELANE, CAMP, CEACAM8, S100A12, AIF1, P2RY13, EPX, LTF, ARMC7, PRG3, MPO, LYVE1, CD14, RPS11, CLC

Column: main.nxml--Genes_1
Genes (29): HMOX1, MS4A6A, LHFPL6, TGFBI, ZNF358, VNN2, HIF1A, IL4R, CRISP3, CD24, CD163, S100A9, MNDA, S100A8, MROH7, MS4A3, LUM, CXCL8, CD320, MRC1, HLA-DPA1, MS4A4A, NOD2, ALDH1A3, MAFB, CXCL2, PXDC1, LMO2, MAGEA4
